Source: Rummagene, which extracts columns of genes from supplementary tables. Genes are given as human symbols even where the study used another organism, and not in the table's order.

Genes (18): WWOX SYT17 TBX18 COL1A2 PUM3 MARCO PKNOX2 KDM4C COL24A1 MSI2 CBLN2 CPO CDH11 CERS6 ARSF AADAT IGFBP7 MKLN1
Column: v1.xml-Table_1-Nearest_geneor_transcript

Genes (38): RBM19 NRXN3 LRP1B DGKB COMT MBP COL11A2 GABRB1 OPRD1 HNMT CPE LGI2 ADH4 HTR2A PDYN PTGDR USH2A GFRA1 SEMA5A GRIN2B LRRTM4 XPO7 FOXN3 CDH13 CDH11 ALDH1A1 OPRM1 ATXN1 SESTD1 EFNA5 CHRM2 ZNF385B CNR1 BDNF SORCS2 NMUR2 IL1RN CSMD1
Column: v1.xml-Table_2-Gene

Genes (30): ARHGEF12 SLCO3A1 DAAM1 FBN1 KLHL1 SLC8A3 SDK1 CLCN6 HAAO EGF PDE5A NEK11 BORCS5 CDH12 GRM5 LRRC52 ADARB2 ADCY3 AVEN ZNF37A MS4A4A RALGAPA1 SYN3 GREB1L RORA STK4 GATB FSIP1 GABRB3 ZBTB16
Column: v1.xml-Table_3-Gene

Paper: PMC3372889
